Source: Rummagene, which extracts columns of genes from supplementary tables. Genes are given as human symbols even where the study used another organism, and not in the table's order.

Genes (19): RPL28, RPL31, RPL36A, RPL23A, RPL10, RPL4, RPL29, RPL14, RPL5, RPL32, RPL6, RPL8, RPL38, RPL15, RPL3, RPL11, RPL37, RPL34, RPL22
Column: Data_Sheet_1.DOCX-0-Protein_type; Data_Sheet_1.DOCX-1-Gene; fpls-07-01284.nxml--Protein_name
Caption: Supplementary Figure **S1**  Click here for additional data file

Genes (10): RPL26, RPL34, RPL24, RPL32, RPL37, RPL36, RPL14, RPL38, RPL22, RPL35
Column: Data_Sheet_1.DOCX-3-Panicles
Caption: Supplementary Figure **S1**  Click here for additional data file

Genes (9): RPL22, RPL14, RPL26, RPL32, RPL34, RPL23, RPL24, RPL27, RPL29
Column: Data_Sheet_1.DOCX-3-Flowers
Caption: Supplementary Figure **S1**  Click here for additional data file

Genes (5): RPL22, RPL35, RPL32, RPL14, RPL24
Column: Data_Sheet_1.DOCX-3-Root-shoot_transition
Caption: Supplementary Figure **S1**  Click here for additional data file

Genes (10): RPL4, RPL28, RPL29, RPL32, RPL10, RPL11, RPL22, RPL27, RPL36, RPL34
Column: Data_Sheet_1.DOCX-8-Genes_upregulated_in_roots_1
Caption: Supplementary Figure **S1**  Click here for additional data file

Paper: PMC4995216
